Gene lists read by software from the paper's tables and supplementary files (Rummagene). Names were converted to human gene symbols, whatever the organism studied; row order is not kept.

Genes (5): PGK1 CA9 ALDOA PKM LDHA
Column: 11658_2019_152_MOESM1_ESM.docx-0-Name
Caption: Total RNA was isolated using the RNeasy Mini kit (Qiagen). We used **1**  Table S1. Primers used for quantitative RT-PCR. (DOCX 21 kb)

Paper: PMC6487019
